Paper: PMC4149371
Source: Rummagene, which extracts columns of genes from supplementary tables. Genes are given as human symbols even where the study used another organism, and not in the table's order.

Column: pone.0105180.s010.xls-OCT4-GENE
Caption: NANOG (Figure 1 right). The detailed targets of these three TFs are shown in **Table S1**  Targets of “core” pluripotency TFs in the human. (XLS)  Click here for additional data file
Genes (535): GCNT2, TCF4, OR52A5, CBX8, MAGED2, GRAMD2B, MRPL13, ATP6V1G1, SLC24A2, SLIRP, EIF1AY, HOXA6, CA2, TAF12, FOXJ1, ANKHD1, HOXA4, NEBL, ARPC5, ORC1, HOXC4, SNRPN, LRRN1, KIAA1143, CDC14B, GAD2, WEE1, HOXA7, SLC24A3, LBP, PPP2R3A, FERD3L, KANK1, TRIM24, MEIS2, CLEC7A, CSMD3, DLX1, H1-5, KATNBL1, OLFM2, HOXA13, FGF3, POU3F4, POLR3G, SYNPR, FEZF2, GFRA1, IQCN, DACH1, LHX2, LINGO1, PLAA, ZFHX3, MAB21L1, NR6A1, HTR2C, C7orf33, MMP16, EOMES, FAM180A, ADRA1A, RAB5A, SMIM3, MLLT10, GSC, BAMBI, H3C11, HOXC12, EIF2S1, JADE1, JPT1, VTI1A, TCF20, DLL1, SKIL, GNG10, NPSR1, PRAC1, LEFTY2, MMP2, SIX1, RNF24, MAP3K3, BAG5, HAND2, ONECUT2, CA4, PDCL, EPHA4, DMRT1, KITLG, LHX1, H3C12, KLF7, DLX5, KLHL14, HOXB5, NKX2-2, PBDC1, GLI3, BUB3, OLFML3, SEMA3A, DHRS3, H2AC20, TEX14, PTPN2, TBX5, TCF7L1, CACNA2D1, CDC50A, ZNF79, KIF15, GADD45G, DDX31, NKX2-5, H2BC15, DSC3, HOXB1, BLCAP, DUSP12, LGI1, HOXA9, DTNA, HMCN1, TBX3, PRKRIP1, SMG5, H2BC17, TCF21, ZNF394, NAALAD2, FICD, ZIC3, LRFN3, NR2F2, B3GALT4, NKX2-3, PSMA3, NT5E, H4C5, MRO, CDC123, DLX2, ARX, REST, DPYSL3, H4C12, C1QA, ISL2, DLX4, NR4A2, WDFY3, CPT1A, CPB1, ADD3, NKX6-1, GTPBP1, IER5L, HOXB4, CYP26B1, COL12A1, GTPBP3, H2AC17, H4C16, BRINP3, ETV3, HBG1, TRIP4, ZFP36L1, PRPF31, DUSP6, H2AC21, GSX1, KDM3A, FOXO1, NR4A3, SLC44A1, HMGB2, MYEF2, STEAP2, RGL1, ICMT, SRRM4, KIFBP, H4C13, UBE2D3, FGF2, HAS2, AMIGO2, TOP2A, CAVIN3, H2BC21, GABRA5, BUB1B, NEUROG1, DKK1, OLIG3, TRPS1, JUND, UBR5, ZIC2, SOX17, FGF20, TAL1, SFRP1, TXN2, PCLAF, DBR1, FOXC1, ZNF569, SFXN1, URM1, ADRA2A, ZIC1, CNTNAP3, SNX5, CDX1, IFI16, STAT3, MCC, RIF1, KCNMB4, CDYL, CPS1, H4C14, EN1, SOX2, HESX1, ID2, MTM1, FZD10, NCBP1, GPC3, NUCKS1, KLHL4, PARD3, LRRTM3, FUS, CDK17, OSR2, WDR36, XCL1, PAX7, MED12, TFAP2D, PPP1R17, ANKRD1, MYF5, ARMCX5, PHF21A, NUDT5, STMN2, PLA2G4A, EPHA1, TBX20, TALDO1, CCL2, ZDHHC6, TRIM5, ZMPSTE24, RPS3A, SHC3, OR5AR1, LY96, PIP5K1C, HOXB3, KCNN3, ZIC4, ROR1, ZNF582, PNISR, FGFR2, LHX5, ARID1B, NFE2L3, VPS52, NFIA, SUPT7L, TRIM22, CYYR1, SPAG6, FRAT2, INHA, ENTPD1, SKA2, ITIH6, PDE10A, GRHL2, SIX6, RPL32, NKX2-1, NFIX, RIC8B, KDR, GBX2, RBM22, HAND1, CDC7, SLC30A1, NEFM, CBY1, DPPA4, FOXA2, SMARCAD1, CUZD1, BHLHE22, KRTAP19-6, COMMD3, SOX5, PIPOX, GPS1, PTHLH, SPIC, CDX2, TFPT, CCDC6, COA8, LONRF3, ESX1, SHROOM3, ATAD2, PAX2, GOLGA6A, YAF2, HBG2, ZEB2, TRA2A, MAD1L1, CABLES1, HOXA3, HHEX, SSBP2, FGFR1, INF2, THBS2, ZHX2, ATP6V1D, AUH, GATA6, DHDDS, ISL1, RASGRF2, OLFML2A, SPRED1, SET, GLDC, TDRD5, SLC60A2, TNC, FGF1, PDX1, BMP7, KCNH5, MSC, PAK1, OBI1, TBC1D22B, GTF3C4, NPAS3, H3C8, NCOA1, H3C4, INSM1, PEX13, LAMA4, LHPP, CD99L2, NANOG, SULT1C2, ME3, GALNT8, LGALS13, COMMD7, KAT6A, PHGDH, NRN1, WT1, ONECUT1, JARID2, HSP90AA1, TJP3, PROX1, MKRN1, KLF5, GRAP2, SESN3, CHRNA1, EN2, SORBS1, ALOXE3, IL2RG, ELAVL2, TCF12, USP44, CRIPTO, GAS1, LEF1, ASIC4, NR2F1, NR2E1, MRPS16, AASDH, RAD54B, OGA, RBBP5, FLI1, FOXD3, GUCY2F, RORB, H4C6, IFIH1, PBOV1, ADAMTS16, KLHL5, LRRC2, ZKSCAN5, NUP155, GRID2, TLX1, TGIF2, SGMS1, ST8SIA4, ST6GAL2, CAVIN1, LBX1, TSTD2, SIM1, TMEM217, IKZF3, TLE3, NEUROG2, CCN2, CD82, TSC22D1, USP7, MEIS1, TFAP2C, GABRG3, NELL1, PPP2R1B, POU5F1, TNRC6A, HMG20A, H1-3, GABRR2, MKX, PHF8, GALNT3, SFRP2, HOXD11, SP8, MTBP, WDR20, TBL1XR1, OSR1, PRDM14, RPS18, ENPP2, LARGE1, FEZ1, OTP, FBXW11, ADAMTSL1, PLPP1, PTF1A, TIMM23, EXOC3L2, LRAT, ALKBH1, WDR49, NPLOC4, OR2M2, MAN2C1, SULF1, CDH1, GAP43, IRX2, ZIC5, APOBEC3G, CHST5, HSCB, ZNF570, EXOSC9, PREX2, KRTAP3-1, BDH1, POU3F2, ZPBP2, RDH10, SRSF4, EVX1, NEFL, SPAG9, PRDM13, RFTN2, XAGE2, ASCL2, CLEC3A, SLC4A1AP, SALL1, RHD, ENKD1, IL1RAPL1, PRLHR, OTX1, CERKL, H2AJ, SFR1, ARSD, CAPZA2, PRPS1, NOS1AP, CACNA1G, PAX6, ANO8, RFX4, FOXB1, ABTB2, POU2F3, GATA4, DPYSL2, RAD51C, CSAD, KCNN2, JUP, CDK14, HOXB6, PARG, ACD, SSTR1, GJA1, DNAJC9, C1R

Column: pone.0105180.s010.xls-SOX2-GENE
Caption: NANOG (Figure 1 right). The detailed targets of these three TFs are shown in **Table S1**  Targets of “core” pluripotency TFs in the human. (XLS)  Click here for additional data file
Genes (1133): PRCC, SLC39A1, ADRA1A, PRAC1, CFL1, NFE2, C1orf54, ANP32B, FAXDC2, RASIP1, RAB5A, VRTN, PIF1, USP25, HMCN1, HAND2, NEBL, ENPP2, RAB15, PPP1R10, H2BC13, CNOT9, CDKAL1, OLFML2A, ZIC2, DMRT1, CCN2, H2AJ, SPIC, TEAD2, COPB1, COA7, H4C5, HAS2, ACO2, IQSEC2, FARSA, CPT1A, UBE2W, RRAS, GGPS1, HAND1, SAT1, SMAD3, APH1A, RORB, ZNF416, GBF1, JPT1, OTX1, MMP16, PEX5L, ABCB10, DCAKD, PLEKHA4, CA14, C14orf119, CDYL, TRIM5, DLX4, XCL1, SLC17A6, AASDH, KANK1, TCF20, FBXO16, ZNF428, NOC3L, SEMA6A, CDK14, FOXO1, UFM1, HSD17B12, TDRP, ADAMTS19, PER2, SIX3, RBM22, PRKAR1A, CEP89, RNF14, LCA5, DHX38, ZNF227, PTN, POLE3, UBQLN4, ALDH16A1, FERD3L, H4C13, GNG10, RESF1, LHPP, DLL1, ZNF665, ISL1, PITX3, OR2B3, NANOG, NEUROG2, NOL6, TAL1, SUGP2, PTGR3, CBX3, VIM, ZNF225, COMMD3, ELP6, KCNJ1, URM1, GSPT2, PYDC1, H3C11, H3C6, PRNP, ZFHX3, UBOX5, SYNPR, HSCB, SHROOM3, HESX1, NIT1, KCNMB2, SRSF7, AKIRIN1, MAP3K11, DLX1, LSG1, ZNF335, G3BP1, FAM13C, PNMA1, ABCA5, GNAI1, RAX, PLPP1, GLI3, HUWE1, WDR49, H3-3B, SOX5, H2AC21, LRRTM3, FAM204A, APOBEC3D, INHBA, H2AC16, BUB3, ATP5PB, GRAP2, PGM2L1, RPL36A, BMP2, KIF20B, PAK1, TFAP2C, MAST1, FAM124A, CSNK1E, CBX2, SSTR1, FXYD5, HNRNPK, BTG1, PRORP, FUS, RELCH, SLC60A2, VWA5A, KRT12, GSC, HBG1, PPP2R1B, BRIP1, CA2, ANKRD1, NDUFB8, CD82, PTHLH, RDH10, AK3, ADAMTSL1, CAVIN3, ZNF569, NKX2-3, PPP1R2, PRR11, CBX8, MRPS31, FBXO40, BMPR2, ARID5B, ASIC4, MRPS27, BTF3L4, NEMF, RNASE6, OARD1, ALPL, FOXA2, KIF15, BMAL2, ZNF548, MRPL47, C20orf96, H4C14, ACTR1A, ACIN1, RNF31, TJP3, RPS18, PPP2R1A, UBE2D3, TSC22D1, AMOTL1, CHRNE, PHF5A, INSM1, C7orf33, RAB30, TRIM24, CDC7, EGLN3, LRRC2, ST3GAL2, GDAP1, FZD2, KCNMB4, ETV5, ZNF664, TCAF1, GGA1, CEP85L, ARF4, SPAG9, SGK3, H2BC26, SPATA16, FLI1, KIAA1143, SF3B5, ZEB2, ESX1, NFE2L3, SLC24A2, XK, SLC30A1, TMEM160, BCAT1, OSBPL1A, CLP1, ZNF184, SNRPA, NRL, MYNN, CTH, BUB1B, PGAP3, FBXW11, DDX5, NUP160, ARID4B, TCF7L2, NEDD9, CDC45, ZNF575, RNF144A, B3GALT4, HNRNPA2B1, H2BC17, PIP4P1, ELMOD1, ACOX1, H4C6, VAT1, NR6A1, AGPAT4, NMU, OGA, GOLGA6A, TSKS, C2CD2L, SSX3, FIP1L1, COMMD7, TTC12, SNAPC1, MSL3, HELLS, DDX17, DHFR2, OSR2, SKIL, DNAJC16, PRSS8, VN1R2, PDCL, HOXA1, OR5AR1, ZIC1, TIMM9, C12orf60, GSK3A, UQCR10, ZNF281, KATNAL2, CDH6, UBE2T, LTBR, VASP, HDAC9, ROR1, SH3GL3, MTSS1, TAF15, NKTR, AP5M1, ZNF217, NDUFA2, SLC38A2, LEFTY1, PDE10A, CALR, PPP2R3A, SFXN1, ARHGEF17, ZIC4, NSD3, CAPRIN1, WBP11, PPP2R5C, NR4A2, ATAD2, KCNH5, PRPF19, ADD3, ABCF2, H1-1, HOXB13, TMEM108, UIMC1, SKA2, RAB25, SLC2A12, GALNT8, DARS2, PRPF38A, CYP1A1, IL12A, SET, BRINP3, ITPRIP, SLC7A5, PCDH8, ATF3, LENG9, EXOC5, NDUFA11, POM121, ATF4, NUSAP1, FOXP1, NUDT4, ZCRB1, H4C9, ASB18, KLHL13, HOXC4, HMBOX1, DNM2, THBS2, TLE1, RTBDN, PREX2, ABCB7, OGT, ADAR, EPM2AIP1, ZNF701, NKIRAS1, USP49, SCAF1, KIAA0319L, ILF3, ALDH7A1, LONRF3, SDHD, H2AC20, APEX1, NCDN, RBAK, ATOH1, GCNT2, CASP9, CDC14B, MRPL43, SIX2, PPP1R12B, MEX3C, FEM1A, PCF11, EEF2, STAT3, EIF3F, RPL30, FGF2, DVL2, CFAP20, ST6GAL2, VASH2, RPL7, PLEKHA3, C1orf174, LARGE1, KDR, ODF2L, RIPOR3, HBG2, PTPN3, NEUROG1, LY96, YAF2, YJU2, GALNT3, C9orf43, ABHD8, UBR5, RFX4, HIKESHI, HDAC2, TSHZ1, MLH1, RPS3A, ZCCHC14, SCNN1A, KNTC1, KIF13A, PHF8, IWS1, DIDO1, PIPOX, TALDO1, FTL, DPYSL3, VCAN, MRPS11, STXBP2, FMO4, RAD23A, CNOT8, HEXIM2, HHAT, ARID1B, LINGO1, HNRNPA1, POU3F4, IFI16, SP2, H4C7, COL21A1, FANCC, CBY1, EPHA4, SRRM4, RPRM, PITX2, ELAVL2, TRPC4AP, CCND1, COPS7A, DAZL, ZFP36L1, GRK3, ZNF408, KLHL41, HOXB3, MAGED2, DDX21, EXOSC9, SCN3A, SLC24A3, SORT1, ACTRT3, PAX6, SNX1, SHC4, TRPM3, JARID2, ZNF300, HMG20A, PIH1D1, STARD10, H1-3, PIGN, CRIM1, WDFY2, RFX1, EXPH5, FOXN3, CCDC198, MORF4L2, H1-5, MED25, C6orf141, FEZ1, SLC9A2, GXYLT1, WHRN, PDPN, DLX5, SMG7, ZNF222, CHRM5, WWTR1, TGIF2, LSM4, FKBP14, SNRPD3, MGAT3, CALM2, MAB21L1, AKIRIN2, RGS10, MRPL15, SMIM3, FRAT2, GAD1, NCBP1, TBL1XR1, ZNF613, GRID2, ZNF570, TLE3, H3C7, EAPP, H2BC14, STEAP2, ID1, MMP10, LIM2, DIAPH3, GJA1, KCNN2, TRA2A, ITIH6, ANKHD1, ERBB2, SINHCAF, CHN2, TUBB, SPRED1, GRM4, HSP90AB1, LASP1, SEPTIN6, USO1, GNPTAB, CBX5, H2BC21, ABLIM1, TCF7L1, OLFM2, ARMC6, CDK12, MTF2, STRA6, SRSF4, RSRC2, RIF1, PCNX3, TARBP2, H3C12, H2AC13, IFIH1, MINDY2, MAT2B, DDA1, FZD7, TIAL1, DPYSL2, POU5F1, KLF5, MOSPD3, C4BPA, PROX1, JUP, CCN1, BARHL2, RASL11B, ICMT, SERPINB4, CETN3, AQP2, COL12A1, NOTCH1, AJUBA, PIK3R3, UBC, LAMTOR2, RIPK1, NKX2-2, LMO3, H4C4, CREB3L4, MAN2C1, DNAJC2, NIP7, AGO2, TMC1, BDH2, MTM1, KCNN3, RMI1, MAP3K12, DUSP12, GRK6, TMEM109, MCTS1, CCL2, BCLAF1, TLE2, TOP2A, CSAD, SHC3, ERRFI1, IDH3G, TRIM22, ZIC3, STAP2, ZDHHC14, PCYT1B, NPR1, UBR1, SPAG6, SMARCAD1, H2AC18, TPM3, EOMES, LRFN3, GINM1, DCAF11, AUH, ZNF140, PSMC2, TAF12, MRPS18B, CDH3, STC1, HIF1AN, XRRA1, CPS1, MYO9A, TESK2, GPRC6A, KITLG, PYGM, ADAMTS16, LETM2, VCPKMT, TMSB10, POLDIP3, EMC9, H2BC9, B4GALT6, TXNRD1, SAP30, PHF23, SULF1, NAALAD2, SLC25A18, WDR77, PLIN2, DHRS3, MRPS23, BCKDHA, ARF3, ZNF566, RBPMS, H2BC3, TIA1, TIMM8B, DUSP6, GNA13, PRDX1, TBX5, RNF24, MYL11, CEP95, DKK1, LY6G6F, ZNF547, PPM1B, BMP7, ADGRL1, ILF2, TXNL4B, ZNF516, CACHD1, H2AC17, EIF4G2, PTPN2, ING4, RHD, CABLES1, CISD1, SESN3, CCDC171, UBP1, ORC6, IGF2BP1, CXCL5, KDM3A, BHLHE22, APP, HMOX1, ZFYVE19, PSMG2, ABHD16A, CA4, ARL4D, SPCS2, TSNAXIP1, FGF20, C1orf21, THEM4, RPS26, TMEM170A, SOCS3, LHFPL1, TXNDC12, CDH9, LBP, UFD1, RPLP1, ZSWIM3, RAB3GAP2, ACSBG1, ARRDC3, KATNBL1, PLPP5, RAB4B, TNFAIP6, PLEKHA8, NECTIN1, XAB2, SENP8, OLIG3, KIF26A, ZIC5, FGFR1, RETREG3, DKKL1, PRKRIP1, LAMA4, TRAM1L1, SERPINA1, ABHD11, RBBP9, CACNA1A, LHX5, PPP1R17, TBC1D17, SNRPN, PRPSAP1, PRICKLE3, H2AC8, FZD3, SDCCAG8, SFRP1, FMC1, AP2A1, SLC15A2, SLITRK5, PDZRN4, ME3, OR51I2, RIC8B, SLC16A6, FICD, CDH2, KIF16B, ACTMAP, RANBP10, CASP10, PTCH1, NKX2-1, SUSD6, ECPAS, PTF1A, INTS9, MOBP, SSBP3, FGF19, PPP2R3C, IRX2, PHAX, ARL6, FOXB1, DHDDS, JADE1, CLN3, SSR4, DPPA4, LHX8, INHA, CCDC93, MED17, RSF1, CDK6, REST, HNRNPL, ZCCHC3, DGAT2L6, BAMBI, NBR1, PPP1R15A, RXRG, CSMD3, CD99L2, BMX, RGSL1, PNISR, WDR81, KIFBP, NAA38, H3C1, HLTF, H2AX, SFPQ, MDC1, FAM180A, BDH1, TUBG1, CER1, CHRNB3, INO80C, GAD2, DNAAF9, SLC7A11, H3C10, ALCAM, H3C4, LGI1, FBXO11, FGF1, NFIX, ZNF331, PPP1R11, SLC9A9, ZSCAN9, VPS52, MORF4L1, HSPA13, OBI1, PCDH17, TSLIG3A, NPAS3, CDX4, APOBR, GSK3B, ENSA, H4C3, TMEM123, BMP5, NR4A3, NCOA1, ZNF296, RPL9, RAD54B, WDR36, FGFR2, RGCC, YPEL4, TIPIN, ZNF175, HBP1, RASA1, DDX39A, SCNM1, TRIT1, OXA1L, UGT8, SOX2, ZIK1, ZSCAN2, TIMP4, PSEN2, GRIN3A, LSM3, SDE2, ONECUT1, DSCC1, PCBP1, PAXBP1, OR3A2, LHX2, FRS2, NDUFB5, MRO, TSTD2, RGS4, SLC44A1, PSMB1, HNRNPUL1, TBP, FKBP7, POLR3E, NEDD4L, IGF2BP3, LIAS, PCDH12, SCAF4, POU2F1, FBXL14, CIAO2A, ARFGEF1, TRIM16, NSUN3, USP7, SEMA3A, CLIC4, ZC4H2, GUCD1, AKT1S1, ARIH1, ANO8, DGLUCY, KLF17, LARP7, CDC42BPA, GCM2, IER5L, CYB5R2, CDK16, PIP5K1C, FEZF2, HEPH, CREG2, MNX1, USP44, KIF11, PLEKHG3, NFIA, H2AC12, KIF2C, MLLT10, GET3, HPSE2, SPIRE1, ARSD, E2F3, SNAPC3, RAB17, C1QA, PRDM14, KLHL5, OBSL1, PWP1, HOXB1, H4C1, PDF, FAM168A, MSC, MED12, PDZK1IP1, LYPD1, FZD10, FBXL19, LBX1, HSP90B1, SP4, PARG, GK2, TMEM245, CDK17, NUFIP2, DPAGT1, PTCD2, ADAM28, THOP1, PIN4, KAT6A, TBC1D10B, H2AC25, SASH1, NELL1, ATP6V1G1, UBALD2, AAMDC, MEIS1, TRIR, DPH6, ZNF180, MAPRE2, CAPZA2, GRHL2, CEP41, IL2RG, KPNA3, OTP, LEFTY2, MYF5, FOXL2, HOXD13, DPP9, TMEM63A, MAGEB3, RRS1, XPC, APOBEC3G, UGT2B10, SFRP2, H2AC14, TNFAIP2, RTN2, OLFML3, PAX2, KCNH8, KRTAP13-4, SENP2, MPND, SLC3A2, BLZF1, TTF2, SUFU, PCSK5, H2BC11, H4C16, H3C3, H3C14, SLCO5A1, ZNF646, DPP3, SLC10A2, OIP5, HNRNPC, ARHGAP11A, NOL4, SCG3, PPP1R14D, ACOT8, ANP32A, RBM39, EPHA1, BCL9, EN1, CLEC1B, MPP4, GTPBP3, GEMIN7, ETHE1, ZNF668, AJAP1, PDX1, POLR3G, EXOSC5, IK, RRAGD, SALL1, FZD1, CRIPTO, FANCF, KIAA0586, DTNA, RRN3, NFYA, IGFBP2, CACNA2D1, DACH1, BTK, ORC1, SGMS1, NME7, NUCKS1, MUS81, TNRC6A, ATF6, LRP2, SAV1, GPC6, NPY2R, C5AR1, RASGRF2, ZNF224, RBM23, ABTB2, ZBED3, NAA30, KCNJ6, OSGEP, LRRN1, PEX13, HECTD2, FOXJ2, TNC, ZNF677, GRAMD2B, LOXL2, HHEX, RDH11, SGTA, CHRNA1, RPS29, ZNF286A, ZNF770, FAM76B, MKKS, OAZ2, NR2E1, LRAT, ARHGAP1, AP3B1, PLEK, EGR3, CA8, DPPA2, RTP4, UBE2C, GBX2, LZTS2, SC5D, USP37, VPS35, AVEN, LYSMD1, RPL15, KRTAP13-3, PUM1, TIMM23, FOXD3, GADD45G, RCOR3

Column: pone.0105180.s010.xls-NANOG-GENE
Caption: NANOG (Figure 1 right). The detailed targets of these three TFs are shown in **Table S1**  Targets of “core” pluripotency TFs in the human. (XLS)  Click here for additional data file
Genes (1480): PITX3, SEMA3A, CPS1, TIAM1, NUSAP1, KIF9, COMMD3, TRIM54, SUSD1, OBI1, POU2F1, LRFN3, FMC1, KIF15, DOK3, HLA-DQA1, CETN3, TMT1A, THAP10, MECOM, GJA1, SGK3, EPHA7, ELL2, GALNT3, ID2, H3C7, H4C4, ADRA1A, IDH3A, TMEM123, MRPL37, LMO3, TMEM205, STK36, DKK1, COL12A1, SOCS3, H2AJ, TTC13, ZIC1, FZD2, TMEM160, ENPEP, LRRC28, PSMB4, ASIC1, AHSA1, CARS2, SESN3, SLC39A9, GABRG3, PTF1A, BUB3, CCT6B, LBX1, BCLAF1, LEFTY2, LY96, RFX1, HSCB, ZNF398, RTP4, SMPDL3A, RAB5A, PLIN2, CLMP, H3C12, ZNF367, WDR6, LETM2, CALCRL, SLC49A4, TRAF7, RAB5B, LYSMD1, NEGR1, UTS2, KCNMB2, GRK3, HMCN1, AMIGO2, CDC14B, PTCH1, MUS81, SART3, TPX2, HOXD13, VCAN, OLFML3, RRAS, SEPTIN6, SET, LRP2, TARBP2, FAM13C, TAF8, HOXB9, ARID5B, RASGRF2, MZT2A, MAN2C1, TRIM22, CAND1, EMC9, LCOR, PALB2, ACTRT3, CCNE2, FAXDC2, APOBR, FBLN1, LBP, POLR3D, DLGAP5, AP3B1, INO80C, ACTMAP, FGF8, EEF2, KATNB1, SMG5, FKBP14, PLEKHF1, TRIP4, NBR1, PPP1R14D, SIM1, RXRG, ZSCAN10, CNN2, SHBG, ATP5PB, TCERG1, ARX, CCT7, CCP110, HEY2, CSTF3, PPP2R1A, F11R, LRFN5, BCAT1, NFS1, DTX2, SCNN1A, DHFR2, GEMIN7, EGLN3, ALG9, PICALM, PCNX3, AJAP1, HDAC11, BLZF1, PIP4P1, CFAP298, AKIRIN2, ATG4C, CEBPZ, FOXB1, RGS20, H4C5, RBM14, SIM2, C2CD2L, ODF1, H4C1, RAD54B, ZCCHC12, SMARCAD1, AURKA, S100A11, WDR81, SEMA4F, ADD3, LYVE1, IL2RG, KATNBL1, PEX1, RNF31, ANO1, ANKRD60, ZNF185, NFKBIZ, RIC8B, IPMK, AQP2, DCX, KRR1, SGMS1, TRIM5, IL22RA2, SCML1, NIP7, FAM131B, SCNM1, HAPSTR1, LCA5, NDUFA13, CIBAR1, OS9, RIF1, ONECUT1, ROR1, OTUB1, TNRC6A, PIK3R2, SAT2, TRIM24, SNRPA, KDM2A, CELF2, ZFP36L1, TMED10, MPV17L2, TRIM6, RNF144A, NANOG, BARX2, CDH1, FEM1C, ATF4, PTGS2, PCLAF, GPR108, LHX1, CIAO2A, SUGP2, CNTNAP3, ATP6V1A, SLC13A1, BDH1, CDX1, BMP2, TRIP10, ZRANB3, RANGAP1, SLIRP, CCN2, DCUN1D5, RASL11B, URM1, AXIN2, ARHGAP19, INF2, BNIP1, KRT18, SENP2, HBP1, ZNF503, TBCC, PRADC1, FGFR2, SERPINA1, TCAF1, ST8SIA4, GTF2H2, ARID1B, CBX3, ZIC5, WFDC6, PLEKHA8, GAD1, MCC, CDS2, MMP10, SPARC, CDC123, PHF8, WT1, RPL21, NFAT5, DRAM2, ZC2HC1A, SORBS1, RNF24, STRN, HNRNPUL1, SPIC, AP1S2, IFIH1, RAB3GAP2, APEX2, GDF3, PLEKHA3, RRS1, FBXW11, XPC, ATP6V1G1, CHRNA1, SLC24A2, CD99L2, WDR49, DNAJC9, KLF7, C6orf141, COX6A1, IRX2, HMBOX1, JOSD1, KHDRBS1, KCTD2, PSMB1, DDA1, GLG1, UTP14A, HBG2, GCNT2, MARCHF7, CERKL, NAA30, CAAP1, PYGM, TERF1, PPP2R5C, SNUPN, GNAI1, MYF6, MPDZ, CALD1, CDX2, EXPH5, ZP4, CLDN6, ZNF484, MOV10, MAMDC2, ZNF174, DDX39A, SF3B5, B3GALT4, TRPM3, NCOR1, MYEF2, RUNX1T1, WARS1, PRPF19, KCNJ1, DHX38, FGF2, CXADR, ERH, CASP9, PODXL, EPM2AIP1, SFRP1, HOXD1, HHEX, C1orf54, VRK2, PCDH8, CDX4, H4C16, METTL8, OLIG3, PARG, SPART, FAM124A, NEDD9, ZNF331, ANO8, AP2A1, GATA6, FBXL17, SDC4, CFL1, TTC31, MTFR2, IGFBP2, GRHL2, ATG13, RSRC2, GSK3A, CLEC7A, NR2E1, ZNF286A, ACTR1B, TBXT, AP1G1, LIN37, WDR77, ERCC1, RAB3D, ABCG2, KCNJ4, CAVIN3, OTP, ZNF566, DPH6, OR2B3, GBX2, EXOSC9, COG7, KLF6, TSLIG1, PSMD14, TOP2A, LHPP, OR5A2, TDO2, TPCN2, RAP1A, ZNF770, ARIH1, SEC24A, OBSL1, GRIPAP1, DDX5, MS4A4A, C1QTNF6, POLR2J2, RGS10, EPS15L1, BCL9L, H3C14, CACHD1, PRCP, MPP4, TRAPPC12, RGSL1, CAV1, FANCA, TRIM39, ANKRD1, ORC6, SLC7A5, TNPO1, SERINC3, NDUFB3, MSH5, PIPOX, SLC30A7, TDRP, C20orf96, PTPN2, FAM180A, ZNF436, SERPINH1, NODAL, UBALD1, MRPS16, EOMES, IGF2BP1, SSH2, CALR, ISCU, ACTR1A, NEMF, TMIGD1, PEA15, MMP9, RNF2, EXD2, MAPDA, E2F3, WWC3, ZNF224, ASXL1, TBP, OSR2, CCDC93, GCM2, ITPRIP, BEST3, WDR36, SERP1, CYP1B1, INSM1, CTSV, BMP7, IQSEC2, SUMO1, RPL32, IFT27, UIMC1, POU3F2, YJU2, TMEM135, CACNG8, NUDT5, ELP6, EEF1E1, GPC6, MMP2, SPRED1, PAX6, FRAT2, SLC30A1, XK, TAS2R7, HSPA5, SOX5, DNAJC16, GSPT2, CA14, RPS18, TMEM259, SLC10A2, SLC26A8, SFRP2, PBDC1, PIH1D1, EMC7, NFIA, KDM3A, LRRC2, APH1A, HECTD2, ZNF521, ARMC6, MOB3B, CEP20, GLIPR2, SASH1, FGFR1, H2BC26, PREPL, TSSK6, GATA3, DDX17, PDHB, H4C6, RAB38, PRDM13, KHSRP, FOXD3, HOXC4, RPRM, GALNT8, OR13C4, PHYHIP, KCNN2, RWDD2B, VPS52, IQCK, GRAP2, GLUD1, B2M, ESX1, NEK8, TMEM43, SLC1A1, ASAH1, LRRTM3, ZIC3, TMEM87A, UFM1, NRL, TBX20, DUSP6, NPSR1, EN1, HELLS, TCF7L1, WDHD1, ROMO1, THAP1, SNX1, ASIC2, CEPT1, CEP95, SLX1B, HAND1, RIPK1, NPAS3, ENSA, DPPA4, NKX2-3, TIA1, MAPK14, GALNT18, FEM1A, TTF2, NIF3L1, TSC22D1, OTX1, ECPAS, FOXC1, IFT52, GXYLT1, NEK7, ACAT2, LHX4, PPP2R3C, OTUD7B, NVL, OR51I2, H1-1, UBALD2, SEC22B, HOXB6, EIF2A, MED23, POLR3G, CNOT9, FUS, SFT2D3, TSNAXIP1, JADE1, USP44, BAG6, COL7A1, ABCB10, RABL3, GANC, COL21A1, LONRF3, NR6A1, COMMD7, H3C4, CNMD, RNF121, ENPP3, RSPRY1, MEIS1, GALK2, CITED2, ZNF296, STAT3, TMEM170A, WDTC1, SELENOP, SPAG6, DDIAS, GPC4, ZNF112, RBP1, SPACA1, ZNF225, TNFAIP6, CKS2, ALKBH1, TCEANC2, FEZ1, CCDC12, ZDHHC14, DNAAF9, APOBEC3G, USP37, NADSYN1, RAB30, FANCL, FMO4, FKBP1B, TRPC4AP, ADO, LEF1, RBM39, TMEM108, MAT2B, ZNF701, H1-4, INHA, DPCD, ZFP42, FGF19, MRAP2, SKA2, STEAP2, HMGN4, UQCR10, PAPSS2, PPP2R3A, H4C13, SARAF, APOA2, KIAA1217, TMEM245, RASIP1, OXA1L, RNF25, SALL1, NMU, NR4A2, MLLT10, DNM2, MORF4L1, LHX5, AJUBA, ZNF416, FLI1, PEX5L, PITX2, LRP3, RAD23A, ARSD, MOCS3, NEBL, CPT1A, SCGB3A2, EIPR1, COL8A1, SLITRK6, KIAA1143, PDPN, SESTD1, TRIM16, DCAF13, ADAMTS4, KAT6A, POLR1A, ILF2, CALM2, ZFHX3, HSPA4, CNN3, CDYL, OR10K2, NUCKS1, LRAT, MCTS1, MDH1, PSMA1, ARF4, KLHL41, MSL3, ZNF584, PRDM14, NR3C2, APOBEC3D, PKIB, ZSWIM3, NME7, CHM, SULF1, UBP1, H1-5, VPS35, DLX4, H3C11, FOXN3, ZEB2, PIM2, GTF2E1, RAD54L2, TCEAL8, SC5D, AKIRIN1, ACSBG1, TFAP2C, CDK17, SFI1, DESI2, RPLP1, DPM1, NDUFAF7, TIMM23, SH3RF2, CDH2, PPP1R17, CLIC1, PPARGC1A, FERMT1, BMPR2, CBX5, ISL1, UBR5, TXNRD1, DLX1, ABHD2, TMC1, EIF3F, PPFIBP1, RBBP4, SMIM3, RPL17, KLF5, PPP1R2, RPS13, ZNF281, MAB21L1, THRB, SSBP3, C1orf21, LCMT2, HESX1, GLA, ACSL4, SPATA16, HAS2, RRN3, ENTPD1, FEZF2, CABLES1, DCTN5, ATP11C, THBS2, PWP1, EIF2AK3, UBE2S, TWIST1, SLC7A11, IL1RAPL1, CCL2, PCBP1, ARL6, APOM, GBF1, ALDH16A1, MSH2, GSTCD, CRYBB1, DCLRE1C, ANKMY2, PTPN1, KLHL13, SEMA3C, POLL, KLHL18, AQP9, LYPD1, SLAIN2, PDX1, ORC1, ILF3, ABCF2, RNF17, EPHA1, FZD10, HPSE2, RARB, FZD7, DMRT3, RNASE6, RYR3, COTL1, CA2, SON, VWA5A, WBP1L, TAL1, RHD, CYP2R1, PSME3IP1, ZFAND6, AMOT, PSMD9, PCDHGA1, RORB, UFD1, MAPK8, CHST4, SYNPR, NPAS2, LGI1, DCAF11, KPNA3, RANBP10, NAP1L2, TXNDC5, DMXL1, DPYSL3, HOXA1, H2BC9, ZCRB1, ARMCX1, HSPBAP1, KDR, ADAMTS16, IGF2BP3, WBP11, SMAD3, RPS26, DLX5, EIF3D, RAX, TBC1D10B, ZIC4, RPS3A, TFB2M, NSD3, GDE1, VIM, NSUN3, DPYSL2, AMOTL1, RPS27A, KRT12, SAV1, PCDHB1, RPRD1A, SRSF4, TMEM59, CFC1, TLX1, NEUROG1, IWS1, RESF1, CCDC6, PSEN2, FOXA2, GOLGA4, ASCC2, CLRN1, FGF1, TYW3, DPPA2, RAD18, WDCP, UBC, CNOT8, H2AC8, FXYD5, MRPL51, PGAP3, MBOAT2, RBPMS, ZIK1, PHGDH, PAX3, H1-3, CLIC4, TCF20, GREB1, ID1, MED25, DNAJC8, HCFC1R1, ARHGAP1, CFAP68, RAB25, B4GALT6, WDR62, GOLGA6A, HOXB3, OAZ2, H3C1, FOXJ2, REST, GNG12, CHD2, EXTL2, MEF2A, PSENEN, SATB2, ZNF226, JUN, TMEM208, RBM4, GRPEL2, CCN1, SAYSD1, HNRNPH2, POU5F1, POU4F1, SPATA31E1, LTBR, ARHGAP11A, ZNF664, HBG1, OR5AR1, RBM7, FZD8, BMP5, NFIX, MUC15, TSC22D2, PRORP, ALPK3, FRS2, ABHD11, FOXG1, FANCF, MAP1LC3B, DPAGT1, BAG5, H2AC16, VLDLR, DTNA, MTM1, CALHM4, CEP55, SALL3, SLC9A2, SPIRE2, SS18L2, PHF23, FERD3L, ZCCHC3, UBE2D3, EHD4, LARS1, ODAD2, PARP8, WWTR1, RAB15, ST6GAL2, PSMB5, VCPKMT, CCDC174, ANKRD49, ADAM28, ESM1, GNPTAB, IGFLR1, LSM3, MSC, CLEC1B, SLC13A4, MYH2, GCSAM, HNRNPA1, JARID2, DSCC1, WDR20, ZSCAN12, CYP24A1, ANGPT1, CISD1, WNT3, RAB17, UNC5D, MLH1, ZNF551, PRSS8, STXBP2, TOMM40L, EHBP1, SOCS4, OSR1, LRRN1, BZW2, GTF3C4, SPAG17, CSTF1, H4C3, TMSB10, STC1, RPP25, PPP1R16B, ATP5IF1, ETNK1, COPE, C12orf60, SLC24A3, TXNL4B, ADAMTSL1, YAP1, ZNF300, ZNG1A, PNMA1, ANXA1, NEDD4L, SHROOM3, THBS1, ALCAM, PTCD3, GART, CDC7, USP10, ATAD2, KLHL5, APOB, PDE10A, ZNF547, GAS2L1, ICMT, SOX2, OLFML2A, HRG, HTR2B, LRRC49, XCL1, NOC3L, ZNF684, SLC40A1, CA8, SIN3B, FAM20C, H2AC25, EIF4B, TLE2, SRPX2, P4HA1, LRIG3, TIMP4, SMIM7, CHN2, PREX1, FXR1, SGK1, PFKFB1, CRIPTO, SHLD2, PGBD4, OSBPL1A, GSTT2, FKBP7, DNAJC2, MKRN1, CSNK1E, CRYZ, VSX1, CALCA, CSAD, ACOT8, LMCD1, ATP7B, CPA5, ITGB1, BSCL2, YAF2, MRPL27, GLI3, HGD, HSP90AA1, LEPROTL1, TBL1X, H2BC17, GGA1, TLCD1, JPT1, MICB, ASIC4, AK3, ZNF408, RBFOX2, NDUFS2, GNG10, ARF3, TMEM38A, ETV3, MTMR1, OR51M1, GSC, HNRNPA2B1, SCG5, SIX1, KRTAP13-3, APLP2, ME3, SLC25A32, ASCL2, TSPAN6, RIPOR3, OGA, LARGE1, FBXO31, PEX2, MYF5, ACO2, TUBG1, SUFU, RBM24, BUB1B, GYPC, MAP3K11, SALL2, MINDY2, ARSF, CER1, PRR11, PDF, SCAF1, ZNF473, NAALAD2, GRAMD2B, USP7, PKMYT1, TBL1XR1, COL4A6, TMEM109, EPHB3, H2AC17, H2AX, FARSA, PRPF31, U2AF1L4, AASDH, PIGL, LSM5, RGS4, PBX1, CYLD, KANK1, FBXO40, DHCR7, CNBP, TMEM60, SLCO4C1, SIX3, COA8, HOXB5, EME1, NMT1, IFI16, CSMD3, CA4, ALKBH7, PCYT1B, RASA1, HIGD2A, HOXD12, STRA6, UBE2T, FSTL5, SP2, FOXO3, TLE3, NAA38, IGFBP3, FHIT, PREX2, KIF16B, BCAR1, GPRC6A, GRM4, OIP5, MPZL2, SLC60A2, SLC44A1, MORF4L2, KCNH8, CFAP36, FOXO1, SUPT4H1, VIPAS39, PHTF2, EIF4ENIF1, GOLIM4, ZNG1B, RBM22, TSHZ1, KLHL4, TESK2, SERPINB3, NT5C2, HOXB13, PKLR, GORASP2, BRINP3, GNA13, SKIL, PTGR3, HAND2, OR52A5, TIAL1, CAPZA2, CDC42EP4, SPRY1, CEP85L, USF1, GAD2, ERBB2, SF3B1, TAF4B, ABRACL, HOXB1, ABCA5, LARP7, GPN1, AVL9, NPR1, MDM2, LIM2, CHCHD5, CTTNBP2, IGDCC4, UBE2W, CACNA1A, GTPBP1, PRNP, OSGEP, H2AC18, BAMBI, DMRT1, HSD17B12, BCL9, WEE1, PTGER2, KRTAP13-4, CLN3, PPP1R12B, ANP32B, H3C6, CCDC198, DHDDS, DACH1, EVPL, ADAR, SHC3, CRYBA2, RIPOR2, ZSCAN32, MYL11, H4C7, MRE11, C7orf33, INPP4A, PRAC1, ANAPC4, DUSP12, TTF1, DDX41, FBXL14, GPR31, TCF7L2, ZNRF2, PCDH17, PLEKHG3, HEXIM2, BLCAP, CDH9, ZIC2, PRPF39, MAP3K12, SECISBP2, GATAD1, VRTN, ENPP2, HMG20A, INTS9, SSBP2, PHF21B, CACNA2D1, KITLG, DDX23, XAB2, SHC4, NOLC1, ING4, TNFRSF12A, MOBP, CDK14, EPHA4, HHAT, PCNA, EDA2R, DIDO1, UBQLN4, PNISR, SLITRK5, EVX1, DDX18, SPAG9, SLC36A4, MKKS, KRTAP3-1, CALB1, FOXJ1, NBEAL1, LINGO1, ANXA8, R3HDM1, LHX2, USP16, DDX20, UBAP2, IER5L, NOP16, NCAPD2, CLDN1, ZNF202, CYB5B, ZNF516, DCAKD, CDC16, H2AZ1, NKX2-1, ONECUT2, LAMA4, HLTF, DHRS3, VRK3, ADAMTS5, NEUROD1, KLF17, ZNF217, ODF2L, EXOC4, DDX49, CDK6, PPIL3, TBX5, SNRPN, DNAJB14, DGKB, ISOC2, CHRNE, BHLHE22, TFPT, NUP54, ABHD8, PTHLH, COL4A5, CDC45, SLC4A1AP, ETV5, TCP11, RAP1GDS1, PKIG, VAPB, KNTC1, KCTD15, RETREG3, DOCK5, PLPP1, H4C14, STK11IP, DARS2, RUMY2, SEC22C, BCAS1, SMDT1, GNA14, HOXD11, PPP2R1B, DGAT2L6, PERP, NOL6, MNX1, TNC, TMEM63A, NFE2L3, PTN, NSMCE3, SUPT7L, CS, ANP32A, ACADM, EIF4G2, PROX1, KDELR3, SNRPE, PMEL, SLC15A2, PAH, NKX2-2, ST3GAL2, MYO3A, MYOD1, BRK1, FDPS, TALDO1, PDHA2, BCKDHA, H2BC5, USP3, ASB1, RGS9, MARVELD2, DYM, THAP8, PSMC2, DVL2, MED12, ABCB7, JUP, LEFTY1, CRYBA4, GTPBP3, PRPF38A, CDK16, TAF12, VOPP1, CYP2S1, CD82, BFSP1, RAI1, EMX2, TBK1, PDCL, MAGEB3, KIF13A, SNRNP70, TSKS, INTS12, NKTR, CCDC54, UXS1, PHF5A, EXOSC5, PTPRJ, SCAF4, GPAM, KLF15, MICA, ING1, KIF26A
